Source: Rummagene, which extracts columns of genes from supplementary tables. Genes are given as human symbols even where the study used another organism, and not in the table's order.

Genes (6): HRAS, PIK3CA, NOTCH1, CDKN2A, BRAF, FBXW7
Column: 41598_2022_Article_25744.nxml--Driver_gene
Caption: population only and a previous study (Mixed races in USA)17 is shown in Table **3**  Comparison of mutation rates of oncogenic driver genes in OSCC between this study and previous studyp53NOTCH1CDKN2APIK3CAFBXW7HRASBRAF

Paper: PMC9755123
